Paper: PMC5894721
Gene lists read by software from the paper's tables and supplementary files (Rummagene). Names were converted to human gene symbols, whatever the organism studied; row order is not kept.

Column: ijnrd-11-125.nxml--Transcription_factor
Caption: Among the transcription factors with binding sites in FGF23-downregulated genes (**Table 4**)  Transcription factors putatively involved in the downregulation of genes following FGF23 stimulationHOXA5Pdx1ZEB1HIF1A ARNTNFATC2Nkx2-5SPIBUSF1ArntFOXO3Prrx2SRYSox5FOXD1Spz1NoboxNFIL3NFE2L2Ddit3 CebpaHNF4AEgr1HNF1ASTAT1
Genes (13): NFIL3, SPIB, HOXA5, ZEB1, SRY, HNF1A, USF1, HNF4A, NFATC2, NFE2L2, FOXD1, STAT1, FOXO3
